Paper: PMC10597821
Gene lists read by software from the paper's tables and supplementary files (Rummagene). Names were converted to human gene symbols, whatever the organism studied; row order is not kept.

Column: main.nxml--Name_of_fabric_sample; mmc1.docx-1-Name_of_fabric_sample
Caption: design of the experiment for the preparation of all coated fabrics is shown in **Table 1**  Design of experiments for the coated fabric samplesF1F2F3F4F5F6F7F8F9F10F11F12F13F15F16
Genes (10): ATP5PF, F8, F7, F10, F5, F3, F9, F12, F11, F2
